Paper: PMC11803398
Source: Rummagene, which extracts columns of genes from supplementary tables. Genes are given as human symbols even where the study used another organism, and not in the table's order.

Column: cd-24-0634_supplementary_tables_s1-s7_suppst2.xlsx-Table_S1_SsTOP_genes-Table_S1_SsTOP_gene_list
Genes (168): AKAP12 ARG2 ARHGEF39 ATAD2 ATAD5 ATP6V0A4 BASP1 BHLHA15 BIRC5 BMP6 BRCA2 BRME1 BUB1B C11orf86 CA9 CCNP CDC20 CDC25A CDC45 CDC6 CDCA5 CDH11 CDT1 CENPI CEP55 CHAF1A CHTF18 CLSPN CNTNAP2 CPLX2 CPS1 CREB3L1 CREB5 CSPG5 CTH CXCL16 DACT2 DCLK1 DCPS DDIAS DEPDC1 DKK1 DNA2 DSCC1 DSN1 DTL DUSP1 E2F1 E2F2 E2F7 EGFLAM ERCC6L EXO1 F3 FAM111B FAM131C FANCA FANCB FEN1 FGF12 FLVCR1 FSTL3 FSTL4 FZD10 GADD45B GINS1 GINS2 GINS3 GLI2 GUCY2C HAL HASPIN HJURP HPDL HROB IL10RA IRS2 JAKMIP1 KIF2C KIF4A KIFC1 LHX2 MAD2L1 MAFK MCM10 MCM2 MCM4 MCM5 MCM7 MUC5AC MYBL2 NCAPG NCAPH NEIL3 NID2 NR4A1 NR4A3 OAT ODC1 ORC1 ORC6 OTUD3 P4HA3 PCK1 PCSK1 PDE10A PDE4B PDGFA PDK4 PIMREG PKMYT1 PLAGL1 PLK4 POLE2 POLQ PRIM1 PSMC3IP RAD51 RAD51AP1 RASD1 RDH12 RFC3 RGCC RIBC2 RIMKLB RMI2 RRM2 RYR2 S1PR3 SACK1F SAMD11 SGK1 SGO1 SHCBP1 SIK1 SKA3 SLC26A9 SLC45A4 SLC6A3 SLC7A5 SLCO4A1 SLF1 SMOC1 SOCS3 STC1 SYT1 TEDC2 TESC TIPIN TMC8 TMEM213 TRABD2B TRIP13 TTK TUBA1B TUBB TUBB4B TUBG1 UBXN10 UNC13A UNC5D USH1C VASH2 VGF WDR62 WDR76 XRCC2 ZMYND15

Column: cd-24-0634_supplementary_tables_s1-s7_suppst2.xlsx-Table_S2_SsTOP_-E2F-Table_S2_SsTOP_-E2F_gene_list
Genes (140): AKAP12 ARG2 ARHGEF39 ATAD5 ATP6V0A4 BASP1 BHLHA15 BMP6 BRME1 C11orf86 CA9 CCNP CDC45 CDC6 CDCA5 CDH11 CDT1 CENPI CEP55 CHAF1A CHTF18 CLSPN CNTNAP2 CPLX2 CPS1 CREB3L1 CREB5 CSPG5 CTH CXCL16 DACT2 DCLK1 DCPS DDIAS DKK1 DNA2 DSN1 DTL DUSP1 E2F1 E2F2 E2F7 EGFLAM ERCC6L EXO1 F3 FAM111B FAM131C FANCA FANCB FEN1 FGF12 FLVCR1 FSTL3 FSTL4 FZD10 GADD45B GINS2 GLI2 GUCY2C HAL HASPIN HJURP HPDL HROB IL10RA IRS2 JAKMIP1 KIFC1 LHX2 MAFK MCM10 MUC5AC NCAPG NCAPH NEIL3 NID2 NR4A1 NR4A3 OAT ODC1 ORC1 OTUD3 P4HA3 PCK1 PCSK1 PDE10A PDE4B PDGFA PDK4 PIMREG PKMYT1 PLAGL1 POLE2 POLQ PRIM1 RAD51 RASD1 RDH12 RGCC RIBC2 RIMKLB RMI2 RYR2 S1PR3 SACK1F SAMD11 SGK1 SGO1 SHCBP1 SIK1 SKA3 SLC26A9 SLC45A4 SLC6A3 SLC7A5 SLCO4A1 SLF1 SMOC1 SOCS3 STC1 SYT1 TEDC2 TESC TMC8 TMEM213 TRABD2B TTK TUBA1B TUBB4B UBXN10 UNC13A UNC5D USH1C VASH2 VGF WDR62 WDR76 XRCC2 ZMYND15

Column: cd-24-0634_supplementary_tables_s1-s7_suppst2.xlsx-Table_S3A_TFs_DMSOvsPKAi-Table_S3A_TFs_DMSOvsPKAi
Genes (75): AHR APEX1 AR ATF1 ATF2 ATF4 ATF6 BHLHA15 CEBPB CREB1 CXXC1 DDIT3 DMAP1 E2F4 E4F1 EGR1 ELK1 EPAS1 ESR1 ESRRA ETS1 FOS FOXO3 GATA6 HES1 HIF1A HNF4A HR HSF1 HSF2 ID3 JUN JUND KAT5 KAT7 MEF2A MEIS1 MTA3 MTF1 NCOA1 NCOR2 NFE2L2 NFKB1 NFKB2 NFYA NFYB NPM1 NR3C1 NRF1 PARK7 PIN1 PPARA RARA RELA SFPQ SMAD3 SP1 SP3 SP4 STAT3 STAT5B TAF1 TBP TEAD4 TFAM THRA THRB TP53 TSC22D1 USF1 XBP1 YY1 ZBTB4 ZFX ZNF148

Column: cd-24-0634_supplementary_tables_s1-s7_suppst2.xlsx-Table_S3B_TFs_COMBOvsPKAi-Table_S3B_TFs_COMBOvsPKAi
Genes (54): AHR APEX1 AR ARID4B ATF1 ATF2 ATF4 ATF6 CEBPB CREB1 E2F4 EGR1 ELK1 ETS1 FOXO3 GATA6 HES1 HIF1A HR HSF1 ID3 JUN JUND KAT5 MEF2A MTA3 MTF1 NCOA1 NCOA3 NFE2L2 NFKB1 NFYA NKX3-1 NR2F2 NR3C1 NRF1 PPARA RARA RELA SP1 SP3 SP4 STAT3 STAT5B TFAM TFDP1 THRA THRB TP53 USF1 XBP1 YBX1 YY1 ZNF148

Column: cd-24-0634_supplementary_tables_s1-s7_suppst2.xlsx-Table_S3C_CRTC2_targets-Table_S3C_CRTC2_targets
Genes (18): AVPI1 CPS1 FOS ID1 INSL4 IRS2 NR4A1 NR4A2 NR4A3 PCK1 PDE10A PDE4B PDE4D PDK4 PTGS2 RASD1 RGS2 SIK1

Column: cd-24-0634_supplementary_tables_s1-s7_suppst2.xlsx-Table_S4_FLC_gene_sets-Table_S4_Curated_FLC_gene_sets
Genes (10): CA12 FZD10 HSPA1B OAT PDE10A RPS6KA2 SLC16A14 TAFA5 TESC VCAN

Column: cd-24-0634_supplementary_tables_s1-s7_suppst2.xlsx-Table_S4_FLC_gene_sets-Unnamed_2
Genes (10): ALDH18A1 ARG2 ASL ASS1 CPS1 GLS GLUD2 OAT PYCR1 SLC38A1

Column: cd-24-0634_supplementary_tables_s1-s7_suppst2.xlsx-Table_S4_FLC_gene_sets-Unnamed_6
Genes (17): C10orf90 CA12 CPLX2 DNER MUC13 NRG2 PAEP PAK3 PCSK1 PPP2R2C SCG2 SERHL2 SLC16A14 TESC TGM3 TMEM163 USH1C

Column: cd-24-0634_supplementary_tables_s1-s7_suppst2.xlsx-Table_S5_MetabolicGenesFLC-Table_S5_Amino_Acid_Urea_Cycle_genes_in_FLC; cd-24-0634_supplementary_tables_s1-s7_suppst2.xlsx-Table_S5_MetabolicGenesFLC-Unnamed_6; cd-24-0634_supplementary_tables_s1-s7_suppst2.xlsx-Table_S5_MetabolicGenesFLC-Unnamed_12
Genes (10): ALDH18A1 ARG2 ASL ASS1 CPS1 GLS GLUL OAT PYCR1 SLC38A1

Column: cd-24-0634_supplementary_tables_s1-s7_suppst2.xlsx-Table_S7_Hallmark_E2F-Table_S7__MSigDB_Hallmark_E2F_targets
Genes (200): AK2 ANP32E ASF1A ASF1B ATAD2 AURKA AURKB BARD1 BIRC5 BRCA1 BRCA2 BRMS1L BUB1B CBX5 CCNB2 CCNE1 CCP110 CDC20 CDC25A CDC25B CDCA3 CDCA8 CDK1 CDK4 CDKN1A CDKN1B CDKN2A CDKN2C CDKN3 CENPE CENPM CHEK1 CHEK2 CIT CKS1B CKS2 CNOT9 CSE1L CTCF CTPS1 DCK DCLRE1B DCTPP1 DDX39A DEK DEPDC1 DIAPH3 DLGAP5 DNMT1 DONSON DSCC1 DUT E2F8 EED EIF2S1 ESPL1 EXOSC8 EZH2 FASTKD4 GINS1 GINS3 GINS4 GSPT1 H2AX H2AZ1 HELLS HMGA1 HMGB2 HMGB3 HMMR HNRNPD HUS1 ILF3 ING3 IPO7 JPT1 KIF18B KIF22 KIF2C KIF4A KPNA2 LBR LIG1 LMNB1 LUC7L3 LYAR MAD2L1 MCM2 MCM3 MCM4 MCM5 MCM6 MCM7 MELK MKI67 MLH1 MMS22L MRE11 MSH2 MTHFD2 MXD3 MYBL2 MYC NAA38 NAP1L1 NASP NBN NCAPD2 NME1 NOLC1 NOP56 NUDT21 NUP107 NUP153 NUP205 ORC2 ORC6 PA2G4 PAICS PAN2 PCNA PDS5B PHF5A PLK1 PLK4 PMS2 PNN POLA2 POLD1 POLD2 POLD3 POLE POLE4 POP7 PPM1D PPP1R8 PRDX4 PRIM2 PRKDC PRPS1 PSIP1 PSMC3IP PTTG1 RACGAP1 RAD1 RAD21 RAD50 RAD51AP1 RAD51C RAN RANBP1 RBBP7 RFC1 RFC2 RFC3 RNASEH2A RPA1 RPA2 RPA3 RRM2 SHMT1 SLBP SMC1A SMC3 SMC4 SMC6 SNRPB SPAG5 SPC24 SPC25 SRSF1 SRSF2 SSRP1 STAG1 STMN1 SUV39H1 SYNCRIP TACC3 TCF19 TFRC TIMELESS TIPIN TK1 TMPO TOP2A TP53 TRA2B TRIP13 TUBB TUBG1 UBE2S UBE2T UBR7 UNG USP1 WDR90 WEE1 XPO1 XRCC6 ZW10

Column: cd-24-0634_supplementary_figures_s1-s8_suppsf1.pdf-6-RASD1
Genes (8): CPS1 DUSP4 FOS IRS2 NR4A1 NR4A2 PDE10A RGS2

Column: cd-24-0634_supplementary_figures_s1-s8_suppsf1.pdf-6-1_RASD1
Genes (7): CPS1 DUSP4 IRS2 NR4A1 NR4A2 PDE10A SIK1
